Source: Rummagene, which extracts columns of genes from supplementary tables. Genes are given as human symbols even where the study used another organism, and not in the table's order.

Genes (1281): A4GALT, AATF, ABAT, ABCB5, ABCC11, ABCC12, ABCC3, ABCC5, ABCC8, ABCD3, ABHD12, ABHD17C, ABHD2, ABI2, ABLIM3, ABRA, ABTB3, ACAA2, ACKR3, ACSL1, ACSS3, ACTN1, ACTN4, ACTR8, ACVR2A, ADAMTSL3, ADARB2, ADCY8, ADCY9, ADD1, ADGRB1, ADGRL1, ADI1, ADISSP, ADNP, ADORA1, AFF3, AFF4, AGAP1, AGBL4, AGTR1, AIG1, AKAP1, AKAP6, AKIRIN1, AKIRIN2, AKR7A3, ALDH3A2, ALG14, ALYREF, AMFR, AMN1, AMZ1, ANG, ANK3, ANKFN1, ANKH, ANKRD46, ANKS1B, ANO4, ANO5, ANXA2, AP3D1, AP3S2, APH1B, APOC3, APPL2, APTX, AQP3, ARAP2, ARFGEF2, ARHGAP12, ARHGAP24, ARHGAP29, ARHGAP35, ARHGAP40, ARHGAP42, ARHGEF26, ARHGEF3, ARL3, ARL8B, ARNT2, ARRB1, ARRDC4, ARSG, ASB13, ASPRV1, ASTN2, ATAD2, ATP13A3, ATP2B1, ATP2B4, ATP6AP2, ATP6V0D1, ATP6V1C1, ATP7B, ATP8B1, ATP9A, ATXN7, AWAT1, AXIN1, B3GALNT1, B4GALNT2, BACE1, BANP, BCAM, BCAR1, BCAS1, BCAS4, BCKDHB, BCL2A1, BCL7C, BCLAF1, BCOR, BDH1, BDH2, BDKRB2, BFSP2, BIRC6, BMERB1, BMP7, BMPER, BMPR1B, BOD1, BPTF, BRF2, BSDC1, BTF3, BUB3, C13orf42, C14orf132, C19orf33, C1QL1, C1orf21, C3orf52, C5orf63, C6orf132, C6orf141, C8orf34, CA10, CA5A, CACNA1D, CACNA1H, CACNA2D2, CACNA2D4, CACNG1, CAMK1G, CAMSAP2, CAP2, CAPN1, CAPN8, CAPN9, CARD19, CARM1, CARTPT, CASQ2, CATSPERB, CAV3, CC2D2A, CCDC182, CCDC190, CCDC57, CCDC74A, CCDC88C, CCM2, CCND1, CD160, CD163L1, CD180, CD22, CD34, CD58, CD82, CDC42EP4, CDC7, CDHR3, CDK3, CDON, CDYL, CDYL2, CEACAM6, CEBPE, CELSR1, CELSR2, CEMIP, CEP112, CEP152, CEP20, CERS3, CERS6, CFAP20DC, CFAP54, CFAP69, CFDP1, CFHR5, CHAF1B, CHCHD5, CHD1, CHD6, CHD7, CHGB, CHMP4B, CHN2, CHRNA9, CHST15, CHST8, CILP2, CLCN7, CLDN14, CLEC16A, CLMN, CLMP, CLPP, CLPSL2, CLSTN2, CLTC, CLVS1, CMBL, CMC1, CMIP, CNKSR3, CNTLN, COG1, COG2, COG5, COG7, COL22A1, COL2A1, COMP, COPRS, COX6C, COX7A2L, CPA6, CPLX1, CPLX2, CPLX3, CPQ, CPXM2, CR1L, CRAMP1, CRIM1, CRISPLD1, CRISPLD2, CRTC1, CSF1, CSMD2, CSMD3, CSNK1A1, CSNK1E, CSNK2A3, CST9, CTBP1, CTBP2, CTCF, CTDSPL2, CTNNB1, CTNNBL1, CTNND2, CTPS1, CTPS2, CTR9, CTSD, CUEDC1, CUL1, CUL4A, CUX1, CXCL12, CXXC5, CYFIP2, CYP24A1, CYP2B6, CYRIB, DACH1, DAPK2, DCHS1, DCLK1, DCUN1D3, DDAH1, DDI2, DDX53, DDX60, DENND11, DENND4C, DENR, DERL1, DGKE, DGUOK, DHCR24, DHRS2, DICER1, DIP2A, DIS3L2, DLG1, DLG2, DLG5, DNAAF11, DNAH3, DNASE1, DNTT, DOCK1, DOK7, DOP1B, DPM2, DPP4, DRC8, DRD1, DSP, DTL, DTNBP1, DUSP1, DUSP5, DYDC2, DYRK1A, DYSF, E4F1, EARS2, EBF2, ECM1, EDIL3, EDN1, EEFSEC, EEIG1, EEPD1, EFCAB6, EFNA1, EFR3A, EFR3B, EGLN1, EGR3, EHBP1, EIF2S3, EIF4G3, EIPR1, ELAPOR1, ELAPOR2, ELAVL4, ELF3, ELK3, ELL, ELL2, ELMO1, ELP3, EML1, EMP2, ENAH, ENPP2, ENSA, ENTPD3, EPB41, EPHA8, EPPK1, EPS15L1, ERAP1, ERBB4, ERC2, ERGIC1, ERICH5, ESR1, ETV6, EVL, EXOC4, EXT1, EYA1, F11R, F13B, F5, FAM110B, FAM120A, FAM120AOS, FAM124B, FAM131A, FAM131C, FAM135B, FAM161A, FAM184B, FAM20B, FAM222A, FAM241A, FAM81A, FARP1, FBXO28, FBXO32, FBXO33, FBXO41, FBXO43, FBXW4, FCMR, FCN1, FERMT2, FGD3, FGF12, FGF3, FIP1L1, FLNB, FLT1, FLT3, FLVCR2, FMN1, FOXA1, FOXJ3, FOXK1, FOXL2NB, FOXO6, FOXP1, FOXP4, FRMD4B, FRMD5, FRS2, FRY, FSCB, FSIP1, FST, FSTL4, FTO, FUT8, FYCO1, GAB2, GABRA1, GADD45A, GALNT1, GALNT10, GALNT2, GALNTL5, GASK1A, GATA3, GATA4, GCLC, GDAP1, GEM, GET4, GGPS1, GGTA1, GHSR, GINS2, GJA1, GJA5, GLCE, GLIS1, GLUL, GLYATL3, GNA14, GNAO1, GNB1, GNG4, GNLY, GNS, GPAT4, GPHN, GPR139, GPR142, GPR26, GPR37L1, GPR75-ASB3, GPRIN3, GPX2, GRAMD1A, GRB14, GREB1, GREB1L, GRIA1, GRIA2, GRID1, GRID2, GRIK3, GRIK4, GRIK5, GRM4, GRM7, GSE1, GSK3B, GSTA2, GTF3A, GTF3C4, GUCA1B, GUCD1, H3-5, H4C11, H4C8, HACL1, HAS2, HCAR2, HDAC11, HDAC4, HDAC5, HEATR4, HECTD1, HECW1, HERC6, HERPUD2, HES1, HGD, HHAT, HIVEP3, HLCS, HMG20A, HOOK3, HOXB1, HOXC13, HPCAL1, HROB, HS6ST1, HSD17B14, HSH2D, HSPB1, HSPH1, HTT, HUS1B, IDH3A, IDO2, IER3, IER5, IER5L, IFNA2, IFT122, IGF1R, IGFBP4, IGFBPL1, IGSF1, IGSF9B, IKBKB, IL12A, IL17RD, IL19, IL1RAP, IL24, IL4R, IMMP2L, IMPDH1, INPP4A, INPP4B, INPP5B, INSYN2A, INTS7, IP6K3, IQGAP2, IQSEC1, IQSEC2, IRAG1, IRF6, IRS2, IRX1, ISOC1, ITFG1, ITGA9, ITGB5, ITPK1, ITPR1, ITPR2, JAKMIP3, JARID2, JPH3, JPT2, JUP, KALRN, KAT6B, KAT8, KAZALD1, KAZN, KCNC2, KCND2, KCNE4, KCNF1, KCNH1, KCNIP3, KCNJ11, KCNJ3, KCNK6, KCNMA1, KCNQ3, KCNS3, KCNU1, KCTD3, KCTD6, KDM4B, KDM4C, KEAP1, KIAA0040, KIAA0232, KIAA0586, KIAA1328, KIF13B, KIF14, KIF16B, KIF18B, KIF24, KIF4B, KLF4, KLHDC4, KLHL1, KLHL35, KLHL5, KPNA2, KPNA7, KRT19, KRT37, KRTAP1-5, KSR2, KXD1, LAMA5, LAMB3, LAPTM4B, LARP4, LASP1, LDLRAD3, LDLRAD4, LDLRAP1, LEF1, LEFTY1, LEKR1, LEMD2, LGMN, LHX4, LHX8, LIN28A, LIN9, LITAF, LMAN1L, LNX2, LONRF2, LPP, LRATD2, LRFN2, LRIG1, LRP1B, LRP2, LRP5, LRRC49, LRRN2, LRRN3, LSM4, LYPD6B, LYZL1, LYZL2, M1AP, MACIR, MACROD2, MAD1L1, MAGI2, MAGI3, MAP1LC3A, MAP2K5, MAP3K13, MAP3K20, MAPK13, MAPK6, MAPKAP1, MAPKAPK2, MARF1, MARK4, MAST2, MAST4, MATN1, MATN3, MBOAT1, MCF2L, MDM4, MED13L, MED27, MED30, MGAM, MGAT5B, MGST2, MIA3, MICAL2, MICB, MICOS10, MIDEAS, MIER3, MIGA1, MINAR1, MIPEP, MITF, MKNK2, MLLT10, MLPH, MMP2, MREG, MRFAP1, MRM1, MROH8, MRPL13, MRPS18A, MRPS23, MRPS28, MSH5, MSI2, MSS51, MTA3, MTCL1, MTIF3, MTSS1, MUC2, MUCL1, MUTYH, MYB, MYBL1, MYBPH, MYH11, MYO18B, MYO3B, MYO5A, MYOF, MYT1, NAA15, NAB1, NACC1, NAIF1, NANOS1, NANS, NARS2, NAT2, NAV1, NAV2, NAXD, NBAS, NBPF4, NCALD, NCOR2, NCS1, NDFIP1, NDRG1, NDUFA5, NDUFAF6, NDUFB6, NEGR1, NEIL2, NEK10, NFASC, NFATC4, NFKB1, NFU1, NHERF1, NHLH2, NHLRC1, NHLRC2, NHSL1, NIPAL2, NKAIN1, NKX2-6, NKX6-1, NLK, NLRP1, NMBR, NNT, NOCT, NOTCH2NLC, NOVA1, NPIPB6, NPLOC4, NQO1, NR5A2, NRBP1, NRCAM, NRIP1, NRP2, NSF, NSMCE2, NTNG1, NUAK2, NUCB2, NUDCD1, NUDCD3, NVL, NXPH2, NYAP2, OGFOD3, OLA1, ONECUT1, OPA1, OPRM1, OPTC, OR4E1, OSBPL9, OSGIN1, OSR1, OSR2, OSTF1, OTULINL, OXR1, OXT, PABPC1, PALLD, PAM, PAMR1, PAPPA2, PARD6B, PARM1, PARN, PARP12, PAWR, PBX3, PCDH10, PCDH19, PCED1B, PCMTD2, PCSK1, PDCD6IP, PDE3B, PDE4D, PDK1, PDLIM3, PDPR, PDXDC1, PECAM1, PEDS1-UBE2V1, PELI2, PEX5L, PFDN4, PGLYRP2, PGRMC2, PGS1, PHF21B, PHTF1, PIAS2, PIEZO2, PIGN, PIK3C2G, PIK3CG, PITPNM2, PJA2, PKD1L3, PKIG, PKP4, PLA2G4D, PLA2R1, PLAT, PLCD3, PLEKHA6, PLPP7, PLXNA2, PLXNC1, PMAIP1, PNPLA7, PODN, PODXL, POFUT1, POLD4, POLR2E, POLR3A, POMGNT2, POMT2, POU2F1, POU2F3, PPARD, PPFIA1, PPFIBP1, PPIE, PPIF, PPM1B, PPM1J, PPP1R2, PPP1R37, PPP1R3B, PPP2R2A, PPP2R2C, PPP2R3A, PPP3CA, PRDM10, PRELID2, PRELP, PREX1, PRICKLE2, PRKACB, PRKAR1B, PRKAR2B, PRKCH, PRKCSH, PRLHR, PRLR, PRMT7, PROCR, PROKR1, PRR5L, PRSS41, PSD4, PTAFR, PTGER2, PTGIS, PTK2, PTPN1, PTPN13, PTPRF, PTPRN2, PTPRT, PURB, PXDC1, PXDNL, PXK, PXYLP1, QSOX1, RAB11FIP1, RAB11FIP3, RAB12, RAB31, RAB3B, RAB3GAP2, RAB40C, RABEP1, RABGAP1, RABGEF1, RABL6, RAD21, RAD51B, RAD54B, RAI14, RALGAPA1, RALGAPA2, RALGPS2, RAMP3, RANBP3L, RASA3, RASEF, RASSF10, RASSF3, RB1CC1, RBM15, RBM26, RBM5, RD3, RDH16, REEP4, RELL1, RERE, RERG, RET, RETREG1, RETREG3, RGS22, RGS3, RGS6, RGS7, RGS9, RHAG, RHOA, RHOBTB1, RHOD, RHOU, RIN2, RNF103, RNF139, RNF144B, RNF157, RNF170, RNF2, RNF8, ROPN1L, RPGRIP1, RPH3AL, RPL27, RPL37A, RPL38, RPS6KA1, RPS6KA2, RPTOR, RREB1, RSAD1, RSL1D1, RUNX2, RUVBL1, SACK1H, SAMD12, SAMD14, SBF2, SBNO2, SCCPDH, SCD, SCGN, SCLT1, SCNN1G, SCOC, SEL1L2, SELENOI, SEMA4D, SEMA6D, SEPTIN10, SEPTIN7, SERINC2, SERPINA11, SERPINA3, SERPINA6, SETBP1, SETD7, SFI1, SFMBT2, SFXN5, SH3BP2, SH3BP4, SH3BP5, SH3PXD2A, SH3PXD2B, SH3RF1, SH3RF2, SHANK2, SHQ1, SHROOM3, SIAH2, SIL1, SIM2, SIPA1L1, SIPA1L2, SIPA1L3, SKIC8, SLAMF8, SLC12A2, SLC15A1, SLC15A5, SLC1A2, SLC22A15, SLC22A23, SLC22A5, SLC25A10, SLC25A12, SLC25A13, SLC25A15, SLC25A20, SLC25A25, SLC27A2, SLC29A3, SLC30A8, SLC35D4, SLC35F3, SLC37A1, SLC39A11, SLC44A1, SLC45A3, SLC46A2, SLC49A3, SLC6A6, SLC7A13, SLC9A8, SLCO2A1, SLCO3A1, SLIT3, SLITRK1, SLX4IP, SMARCA1, SMARCA2, SMG7, SMOC2, SMOX, SMYD3, SNAP25, SNAP29, SNRK, SNRNP40, SNRPE, SNTB1, SNTG1, SNX13, SNX18, SNX27, SNX29, SNX30, SORBS2, SOX13, SOX6, SP3, SPAG1, SPAG9, SPATA13, SPATA17, SPATA2, SPDYC, SPEF2, SPIDR, SPINK1, SPINK4, SPINT2, SPIRE1, SPIRE2, SPNS2, SPOCD1, SPOCK1, SPPL3, SPRY1, SPSB3, SPTBN4, SRD5A2, SRGAP1, SSH2, SSTR4, SSX2IP, ST3GAL1, ST3GAL3, ST3GAL5, ST6GALNAC5, ST7, STAMBP, STARD10, STAT3, STEAP1B, STK24, STK32C, STK39, STMND1, STUM, STX18, SUB1, SUCLG2, SULT1C2, SUSD4, SWAP70, SYBU, SYN3, SYS1, SYT13, SYT17, SYT8, TACR1, TACR2, TAF13, TAF15, TAF3, TAOK3, TARS2, TAT, TATDN3, TBC1D31, TBC1D4, TBC1D5, TBC1D8, TBC1D9, TBC1D9B, TBCD, TBL1XR1, TBX3, TBX4, TBXAS1, TENT4B, TEX13A, TEX14, TFDP3, TFF3, TGFB1I1, TGIF2, THADA, THEM4, THOC1, THSD4, THSD7B, THUMPD2, TINAGL1, TIPIN, TLE3, TMBIM4, TMC5, TMEM100, TMEM108, TMEM117, TMEM120B, TMEM145, TMEM163, TMEM164, TMEM184B, TMEM219, TMEM270, TMEM63B, TMEM71, TMPRSS3, TMTC3, TNFAIP2, TNFRSF10C, TNFRSF11B, TNIK, TNK2, TNKS, TNS3, TOB1, TOE1, TOM1, TOP6BL, TP53INP1, TP53INP2, TP63, TPD52, TPH2, TPM3, TPRG1, TRABD2B, TRAF2, TRAF3IP3, TRAF5, TRAK1, TRAPPC10, TRAPPC9, TRH, TRIB1, TRIM37, TRIO, TRMT10B, TRPC7, TRPS1, TSPAN1, TSPAN5, TTC39C, TTLL11, TUBA3E, TUBG2, TULP4, TXNDC11, TXNRD1, UACA, UBE2F, UBE2I, UBE2V1, UBE3C, UBL3, UBQLN4, UGDH, UGT3A2, ULK4, UNC119, UNC13B, UPP2, UQCC1, UQCC2, USP10, USP7, USP9X, UTP23, UTP25, UTRN, UXS1, VAV2, VCL, VCX2, VDAC2, VEGFA, VGLL4, VIRMA, VMP1, VPS13B, VPS37A, VPS37C, VPS4A, VSIG1, VSIG10, VWA3A, WASHC5, WASL, WDR7, WDR72, WDR89, WDR93, WFS1, WIPF2, WIPI1, WNK1, WNT5A, WWC2, XRCC1, XRCC5, XYLT2, YPEL2, YRDC, ZBED1, ZBTB40, ZC3H12D, ZC3HAV1, ZCCHC4, ZDHHC3, ZFAND3, ZFAT, ZFX, ZHX3, ZMIZ1, ZNF182, ZNF385A, ZNF407, ZNF552, ZNF564, ZNF586, ZNF587, ZNF587B, ZNF609, ZNF619, ZNF641, ZNF703, ZNF804A, ZSCAN2, ZSCAN31
Column: 41416_2023_2178_MOESM2_ESM.xlsx-STable14-Supplementary_Table_14_Gene_list_nearby_CA-A_CREs_related_to_Figure_6f
Caption: BC samples, including 35 ER + /HER2 − and 7 triple-negative breast tumours (Table **1**)  Supplementary Tables

Genes (2225): A4GALT, AARD, ABCA4, ABCB10, ABCG1, ABHD2, ABHD5, ABI3BP, ABL2, ABLIM1, ABLIM2, ABRAXAS1, ABTB2, ABTB3, ACER3, ACKR3, ACO1, ACOT11, ACOXL, ACP3, ACSF2, ACSF3, ACSL1, ACSL4, ACTL7B, ACTN1, ACTR10, ACTR3B, ACVR2A, ADAM12, ADAM19, ADAM22, ADAMTS12, ADAMTS15, ADAMTS17, ADAMTS18, ADAMTS3, ADAMTS5, ADAMTS9, ADAMTSL1, ADARB2, ADCY5, ADCY8, ADCY9, ADCYAP1, ADGRA3, ADGRF1, ADGRF5, ADGRL2, ADGRL3, ADGRV1, ADK, ADORA1, ADORA2B, ADPRS, ADRA1A, ADRA2A, ADRB2, AEBP2, AFAP1, AFF1, AFF3, AFG1L, AGAP1, AGK, AGMO, AGPAT4, AGPAT5, AGR3, AGT, AHCY, AHDC1, AIF1L, AJAP1, AK8, AK9, AKAP13, AKAP19, AKAP7, AKIP1, AKR1C1, AKR1C3, AKR1E2, ALDH1A1, ALDH1A2, ALDH1A3, ALDH1B1, ALDH7A1, ALDH8A1, ALG10, ALG10B, ALK, ALPL, ALX1, AMD1, AMOTL1, ANAPC5, ANGPT1, ANGPTL2, ANK2, ANK3, ANKFY1, ANKH, ANKRD2, ANKRD30A, ANKRD46, ANKRD65, ANKS1A, ANKS6, ANO1, ANO3, ANO4, ANO5, ANP32B, ANTXRL, ANXA1, ANXA11, ANXA3, AOC1, AOPEP, AP1S2, AP2A2, AP3M2, APBA1, APBA2, APBB3, APEX2, APIP, APLNR, APP, AQP1, ARAP3, ARB2A, AREG, ARHGAP21, ARHGAP22, ARHGAP26, ARHGAP28, ARHGAP29, ARHGAP42, ARHGAP44, ARHGAP9, ARHGEF10, ARHGEF10L, ARHGEF18, ARHGEF28, ARHGEF3, ARID1B, ARID5B, ARL15, ARL4C, ARMH4, ARRB2, ARRDC2, ARRDC3, ASAP1, ASAP2, ASAP3, ASB1, ASB7, ASCC1, ASIC2, ASXL3, ATE1, ATF6, ATF7, ATF7IP, ATG7, ATL2, ATOH8, ATP10D, ATP12A, ATP13A4, ATP13A5, ATP1A1, ATP1B3, ATP2A2, ATP6V0A4, ATP6V1C2, ATP6V1G1, ATP6V1G3, ATP8A1, ATP9A, ATPSCKMT, ATRNL1, ATXN7, ATXN7L1, ATXN7L3B, AUH, AUTS2, B3GALNT1, B3GALT5, B3GNT2, B3GNT5, B4GALNT3, B4GALT6, BACE2, BACH2, BAHCC1, BAIAP2, BANK1, BARX2, BBS12, BCAN, BCAR3, BCAS3, BCAS4, BCAT1, BCHE, BCL11A, BCL11B, BCL2L10, BCL2L14, BCL7A, BCLAF1, BCR, BDP1, BEND5, BET1, BICC1, BICRA, BICRAL, BIK, BIN2, BIN3, BMAL1, BMP2, BMP4, BMP5, BMPER, BNIP3, BOC, BPGM, BRINP1, BTBD3, C10orf90, C11orf91, C16orf82, C19orf44, C1GALT1, C1orf105, C1orf116, C1orf198, C1orf87, C2CD5, C4orf33, C5orf46, C5orf58, C5orf63, C6orf89, C8orf74, CA3, CA6, CABIN1, CACNA1C, CACNA1E, CACNA2D1, CACNB4, CADPS, CALB2, CALCRL, CALD1, CALN1, CAMK2D, CAMTA1, CANT1, CARD14, CARD18, CARMIL1, CARTPT, CASP10, CASP7, CAST, CASZ1, CAV2, CAVIN1, CBLB, CBLN2, CCDC138, CCDC148, CCDC149, CCDC179, CCDC192, CCDC34, CCDC68, CCDC69, CCDC7, CCDC71L, CCDC85C, CCDC88C, CCDC91, CCL22, CCN1, CCN6, CCNG1, CCNI, CCNL1, CCS, CD109, CD163, CD28, CD2AP, CD34, CD36, CD5, CD81, CD82, CD99, CDADC1, CDC123, CDC27, CDC42BPB, CDC42EP1, CDC42EP3, CDC42EP5, CDC42SE2, CDC7, CDH12, CDH13, CDH17, CDH19, CDH2, CDH26, CDH4, CDH5, CDIN1, CDK15, CDK5RAP3, CDK6, CDKN3, CDON, CDRT4, CDV3, CECR2, CELF2, CELSR1, CELSR2, CENPF, CENPK, CENPU, CENPW, CEP135, CEP85L, CFAP54, CFAP95, CFTR, CHAF1B, CHD1, CHD1L, CHD6, CHD7, CHD9, CHERP, CHI3L2, CHKA, CHN1, CHN2, CHRM2, CHRNA1, CHRNE, CHST15, CHST2, CHST9, CHSY1, CIB2, CIDEC, CIMIP1, CIMIP6, CIROZ, CIT, CITED2, CITED4, CKAP4, CLASP1, CLCA4, CLDN16, CLDN23, CLDN24, CLEC1A, CLEC4F, CLIC4, CLIC5, CLIP4, CLK4, CLMN, CLNK, CLTA, CLTB, CLVS2, CMIP, CMTM7, CMTM8, CNGB1, CNIH3, CNKSR2, CNKSR3, CNOT4, CNTN1, CNTN3, CNTN5, CNTN6, COA8, COBL, COBLL1, COG3, COG6, COG7, COL14A1, COL15A1, COL21A1, COL22A1, COL25A1, COL26A1, COL27A1, COL2A1, COL4A1, COL6A1, COL6A2, COL8A1, COL8A2, COLGALT2, COLQ, COMMD1, CORO2A, COX19, CPA2, CPA5, CPB2, CPM, CPVL, CPXCR1, CR2, CRACD, CRACR2A, CRADD, CRAMP1, CRB2, CREB1, CREB3L2, CREB5, CREBBP, CREBRF, CRHR1, CRHR2, CRIM1, CRISPLD1, CRTAC1, CRTC3, CRYBB3, CRYBG1, CSF2, CSF3R, CSGALNACT1, CSMD1, CSN3, CSNK1G3, CSRP1, CSTA, CTAGE1, CTBP2, CTDP1, CTDSPL, CTIF, CTNNA1, CTNNB1, CTNNBIP1, CTNND2, CTRB2, CTSV, CTTNBP2, CUBN, CUEDC1, CUL2, CUX1, CWH43, CXCL1, CXorf51B, CYP26A1, CYP27C1, CYP2J2, CYP3A43, CYP46A1, CYP7B1, CYREN, CYRIA, CYTH1, DAAM1, DAB1, DAB2IP, DACH1, DAG1, DAOA, DAP, DAP3, DAPK1, DAPK2, DAW1, DCAF1, DCAF4L2, DCBLD1, DCC, DCDC1, DCK, DCLK2, DCLK3, DCPS, DCTD, DCTN3, DCTN6, DDIAS, DDIT4, DDX18, DDX31, DDX42, DEAF1, DEFB1, DELE1, DENND1A, DENND4B, DEPTOR, DGAT2, DGKI, DHCR7, DHRSX, DIAPH3, DICER1, DIMT1, DIO2, DIP2A, DIPK1C, DIS3L2, DISC1, DKK3, DLC1, DLG2, DLGAP1, DLGAP5, DMAC1, DNAH17, DNAH3, DNAH5, DNAH6, DNAH7, DNAI1, DNAJB6, DNAJC6, DNMT3B, DOCK1, DOCK2, DOCK4, DOCK5, DOCK7, DOK2, DOK5, DPF3, DPP10, DPP6, DPYSL2, DPYSL3, DRD2, DROSHA, DSC1, DSCAM, DSEL, DSG2, DTNA, DTNB, DTYMK, DUSP23, DUSP26, DUSP6, DUSP7, DUSP8, DYNAP, DYNC2H1, DYRK1A, DYRK3, DYRK4, DYSF, DZANK1, DZIP1, E2F3, EBF1, EBF3, ECT2, ECT2L, EDAR, EDEM2, EDN1, EDN2, EDN3, EEIG2, EFHD2, EFNA5, EFNB1, EFR3B, EGFR, EGLN3, EGR2, EHBP1, EHD3, EHF, EIF2B3, EIF3F, EIF3H, EIF4EBP1, ELAC1, ELF5, ELK4, ELMO1, EMC2, EML4, EMP1, EN1, ENPP6, ENTPD1, ENTPD6, ENTREP1, EOMES, EPAS1, EPB41L2, EPB41L4B, EPCIP, EPDR1, EPHA3, EPHA4, EPHA7, EPHB3, EPN2, EPS15L1, EPS8L2, ERC2, ERCC6L2, ERGIC1, ERLN, ERO1A, ERP27, ERRFI1, ESRP1, ETS1, ETV1, ETV5, ETV6, EVA1A, EVA1C, EXD3, EXOC2, EXOC3, EXOC6, EXOSC9, EXT1, EXTL2, EYA2, EYS, F2RL1, F3, FA2H, FADD, FAF1, FAHD2A, FAM107A, FAM114A2, FAM124B, FAM135B, FAM13A, FAM13B, FAM163B, FAM167A, FAM168A, FAM171A1, FAM174B, FAM180A, FAM181B, FAM184A, FAM20A, FAM20C, FAM222A, FAM3D, FAM50B, FAM76B, FAM81A, FAM91A1, FAN1, FANK1, FAP, FAR2, FAT2, FBLN2, FBLN5, FBN1, FBN2, FBN3, FBRSL1, FBXO10, FBXO31, FBXO33, FBXO9, FBXW10B, FBXW11, FCRL2, FCSK, FEM1C, FEZ1, FEZ2, FGD2, FGD6, FGF13, FGF14, FGF18, FGF2, FGFR1, FGGY, FGL1, FHDC1, FHIP2A, FHL1, FHOD3, FIGN, FJX1, FKBP1A, FKRP, FLNB, FLT1, FLVCR1, FMN2, FMNL2, FNBP1L, FNDC3A, FNDC3B, FOLH1, FOXD4L5, FOXI1, FOXI3, FOXK1, FOXN3, FOXO3, FOXO6, FOXQ1, FPGT-TNNI3K, FRMD3, FRMD4A, FRMD4B, FRMD6, FRMPD2, FRY, FSTL1, FSTL5, FTCDNL1, FTHL17, FTMT, FTO, FUT8, FXYD3, FYN, FZD1, FZD7, FZD9, FZR1, GAB2, GAB4, GABBR2, GABRP, GABRR2, GADD45A, GAK, GALC, GALNT1, GALNT10, GALNT12, GALNT15, GALNT17, GALNT5, GALNTL6, GAR1, GAREM1, GARRE1, GAS1, GAS2, GAS7, GATA4, GATA6, GATAD1, GBA3, GBF1, GCFC2, GCK, GCN1, GCNT2, GCNT3, GCOM1, GFOD1, GFPT1, GFRA1, GFRA2, GFRA3, GGA2, GGA3, GGACT, GGTA1, GHITM, GHR, GINS3, GIPC2, GJA1, GJA5, GJB7, GJC3, GLDC, GLI2, GLIPR2, GLIS3, GLS, GLT8D2, GLTP, GMDS, GMPR, GNAQ, GNAZ, GNPDA2, GOLM1, GOT2, GPAA1, GPAM, GPAT4, GPC5, GPCPD1, GPD1L, GPD2, GPHB5, GPHN, GPM6B, GPR12, GPR161, GPR179, GPR20, GPR3, GPR37L1, GPRC5B, GPRIN2, GPRIN3, GRAMD1B, GRAP2, GRB10, GREB1, GRHL1, GRHL2, GRHL3, GRHPR, GRIA3, GRIA4, GRID2, GRIK3, GRIK4, GRIN2A, GRK3, GRK5, GRM7, GSAP, GSC, GSN, GSTA2, GTF2A1L, GTF2H5, GUCY1A1, GUCY2F, GYG1, H3Y1, HABP2, HACE1, HAO1, HAUS6, HBEGF, HCFC1, HDAC7, HDDC2, HDGFL1, HDHD3, HEBP2, HECTD2, HECTD4, HERC3, HHAT, HHIP, HHIPL2, HHLA2, HIBADH, HIF3A, HINT3, HIP1R, HIPK4, HIVEP1, HIVEP2, HIVEP3, HLF, HMCN1, HMG20B, HMGN3, HNRNPD, HOXA3, HOXA6, HP, HPCAL1, HPS5, HS3ST1, HS3ST3B1, HS3ST4, HS3ST5, HS6ST1, HSD17B3, HSP90AA1, HSPA9, HTR1E, HTR7, HYDIN, ICE1, IDS, IER5, IFFO2, IFIT2, IFITM3, IFT43, IFT70A, IGF1R, IGF2BP2, IGFBP3, IGFBP5, IGFBP7, IGFL1, IGFL4, IGFN1, IGSF23, IL13RA2, IL15, IL15RA, IL1R1, IL1RAP, IL1RAPL1, IL1RAPL2, IL22RA2, IL23R, IL34, IL4R, IMMP2L, IMPA2, ING3, INHBB, INO80, INPP1, INPP4B, INPP5B, INPP5D, INSIG1, INSYN2B, INTS1, INTS13, INTU, IPCEF1, IPMK, IQCH, IQCJ-SCHIP1, IQSEC1, IRAK1, IRAK1BP1, IRF2, IRF2BP2, ISL1, ISM2, ITGA6, ITGAL, ITGB3, ITGB6, ITGB8, ITPR1, ITPR2, ITPRID1, ITPRID2, ITSN2, IYD, JADE1, JAK1, JAZF1, JCAD, JMJD1C, JUP, KALRN, KANK1, KAT14, KAT5, KATNB1, KAZN, KBTBD13, KBTBD6, KBTBD8, KCMF1, KCNE1, KCNE2, KCNF1, KCNH3, KCNH7, KCNIP1, KCNIP3, KCNK1, KCNK5, KCNMA1, KCNN2, KCNQ5, KCNS1, KCNS3, KCP, KCTD12, KDM3B, KDR, KERA, KHDRBS3, KIAA0513, KIAA1210, KIAA1217, KIAA1549L, KIAA1671, KIAA2013, KIF12, KIF13A, KIF15, KIF1B, KIF4B, KIF5B, KIF5C, KIT, KLC1, KLF13, KLF5, KLF9, KLHL2, KLHL29, KLHL38, KLK5, KLK6, KLK8, KMT2B, KRABD3, KRR1, KRT14, KRT5, KRT6A, KRT6B, KRT75, KRT86, KTN1, KYAT3, L3MBTL4, LACC1, LAG3, LAMA2, LAMA3, LAMB1, LAMC1, LAMC2, LAMP2, LARGE1, LARGE2, LARP6, LATS2, LBP, LCA5, LCLAT1, LCN2, LCORL, LCP2, LDB2, LDLRAD4, LEFTY2, LEPROT, LHFPL1, LHFPL2, LHFPL6, LHPP, LIG4, LILRB1, LIMCH1, LIMD1, LIMK1, LIMK2, LIMS1, LIN52, LINGO2, LIPC, LIPG, LMAN1, LMF1, LMNTD1, LMO2, LMO3, LMX1A, LNP1, LNPK, LOC102724159, LOC102724652, LOC728743, LOXL2, LPIN1, LPP, LRATD2, LRCH1, LRCH3, LRFN2, LRFN5, LRP8, LRPAP1, LRRC1, LRRC4C, LRRC7, LRRC74A, LRRC8A, LRRC8D, LRRCC1, LRRFIP1, LRRK1, LRRN4, LRRTM1, LSM5, LTBP1, LTBP4, LUZP2, LY75, LYL1, LYN, LYPD5, LYRM1, LYRM4, LYZL1, LZTS2, MAB21L4, MAD1L1, MADD, MAF, MAGEC3, MAGI1, MALL, MALRD1, MALSU1, MAMDC2, MAML2, MAML3, MANF, MAP1S, MAP2, MAP2K7, MAP3K13, MAP3K21, MAP3K3, MAP3K7, MAP3K8, MAP4K4, MAP7D1, MAPK1, MAPK1IP1L, MAPK4, MAPKBP1, MAPRE3, MARCHF8, MARCO, MATN2, MAVS, MB21D2, MBD2, MBL2, MBNL2, MBTPS2, MC3R, MCC, MCF2L, MCF2L2, MCHR1, MCPH1, MCU, MDH1, ME3, MEAK7, MECOM, MED12L, MED13L, MED27, MED30, MED9, MEF2A, MEGF11, MEGF6, MEIS2, MELTF, MERTK, MET, MEX3C, MFAP3L, MFHAS1, MFSD11, MFSD2A, MGAT1, MGAT3, MGMT, MICAL3, MICALL1, MID1, MINK1, MITF, MLLT1, MLLT3, MLXIP, MMAA, MMD2, MME, MMEL1, MMP2, MMP20, MMP7, MN1, MOB3B, MOCS2, MOG, MOGAT1, MOK, MORC2, MORC4, MOXD1, MPDZ, MPHOSPH6, MPRIP, MPZL1, MRAS, MRGPRX2, MRLN, MROH5, MRPL17, MRPL21, MRPL36, MRPS24, MRPS27, MRTFA, MSH6, MSL3, MSMO1, MSN, MT3, MTHFD1L, MTHFD2L, MTHFSD, MTMR12, MTMR2, MTMR3, MTRF1, MTSS2, MTURN, MUC15, MUC22, MUC5B, MVP, MYBL1, MYBPC1, MYEOV, MYH10, MYH14, MYL10, MYLK, MYO1B, MYO1D, MYO1E, MYO6, MYO9B, MYOM3, MYRIP, MYT1L, MYZAP, N4BP1, NAA15, NAA20, NAA35, NAA40, NALCN, NANOS2, NAV1, NAV2, NCALD, NCAM2, NCAPH, NCK2, NCKAP5, NCOA1, NCOA3, NCOA7, NCOR2, NDC80, NDEL1, NDP, NDST1, NECTIN1, NEDD1, NEDD4L, NEDD9, NEK6, NEK7, NEK8, NELL1, NEMP2, NF2, NFAM1, NFASC, NFAT5, NFATC1, NFATC2, NFIA, NFIB, NFKBIA, NHLRC3, NIBAN2, NID2, NINJ1, NIPAL2, NIPAL3, NIPBL, NKD1, NLRP1, NMNAT2, NODAL, NOL11, NOL12, NOP14, NPAP1, NPAS2, NPAS3, NPIPA7, NPS, NPY, NPY1R, NR4A1, NREP, NRG2, NRG3, NRP1, NRSN1, NRXN1, NT5C2, NT5E, NT5M, NTF3, NTM, NTMT1, NTN5, NTRK2, NTRK3, NUB1, NUDT6, NUMBL, NUP160, NXN, NXPE1, NXPH1, NXPH2, OCM, OCM2, OGDH, OGFRL1, OLFM4, OLFML2A, OLFML3, OPCML, OPRK1, OR10S1, OR1L3, OR5AU1, OSBP2, OSBPL2, OSBPL3, OSBPL6, OSGIN2, OSR1, OSTF1, OTX1, OTX2, OVOL3, OXCT1, OXGR1, OXR1, P2RY1, P2RY14, P3H2, PABPC4, PABPC4L, PACRG, PACSIN2, PADI2, PAK5, PALLD, PALM2AKAP2, PALMD, PAM, PAPPA, PARD3, PARD3B, PARN, PARP4, PARVA, PAX7, PAX8, PBOV1, PBX1, PC, PCARE, PCDH8, PCDHA1, PCED1B, PCMTD1, PCOLCE2, PCP4, PCSK1, PCSK5, PCSK6, PDE10A, PDE1C, PDE4B, PDE4D, PDE6A, PDE6D, PDE7A, PDE8B, PDGFRA, PDGFRL, PDHA2, PDIA5, PDLIM1, PDLIM4, PDXK, PDZD2, PDZRN3, PDZRN4, PECAM1, PEDS1, PEF1, PELI2, PFDN4, PFKP, PGF, PGM1, PGM2, PHACTR2, PHACTR3, PHF3, PHGDH, PHLDB1, PHLDB2, PHLPP1, PI15, PI3, PIAS1, PICALM, PICK1, PIK3AP1, PIK3CG, PIK3R1, PIP4K2A, PITPNC1, PITPNM3, PIWIL1, PIWIL4, PJA1, PKD1L1, PKIA, PKP1, PKP4, PLA2G2E, PLA2G4D, PLAAT1, PLAAT3, PLB1, PLCB4, PLCG2, PLD1, PLEKHA5, PLEKHA7, PLEKHG1, PLEKHG6, PLEKHM3, PLLP, PLP1, PLPP1, PLSCR2, PLSCR4, PLSCR5, PLXDC2, PLXNA1, PLXNA2, PLXNA4, PLXNB1, PNLDC1, PNMA2, PNMA8B, POC1A, POC1B, POC5, PODXL, POLDIP3, POLE2, POLR2M, POLR3A, POLR3B, POMP, POU2AF1, POU3F2, POU5F1, PPARGC1A, PPDPFL, PPFIBP2, PPL, PPP1R14C, PPP1R3C, PPP2R2A, PPP2R2B, PPP2R5C, PPP3CA, PPTC7, PRDM1, PRDM15, PRDM16, PRDX4, PRDX5, PRELID2, PREP, PREX2, PRICKLE2, PRIMPOL, PRKAG2, PRKAR1B, PRKCB, PRKCE, PRKCH, PRKCQ, PRKD1, PRKG1, PRKN, PRKX, PRMT2, PRMT8, PRNP, PROK2, PROM1, PROM2, PRP4K, PRPH2, PRPSAP1, PRR18, PRR20E, PRR20G, PRR32, PRRC2B, PRRX1, PRSS37, PRSS55, PRUNE2, PSD3, PSKH2, PSMD14, PSME3IP1, PSTPIP2, PTCH2, PTCHD1, PTEN, PTGER2, PTPN14, PTPN20, PTPN23, PTPRB, PTPRD, PTPRF, PTPRG, PTPRN2, PTPRR, PTPRT, PTPRZ1, PUM1, PUM3, PXDC1, PYROXD2, QKI, R3HCC1L, RAB27A, RAB39A, RAB3C, RAB3IL1, RAB5IF, RAB6A, RAB7A, RABGAP1L, RAD51AP2, RAD51B, RAD54L2, RAG2, RAI14, RALGAPA2, RALGAPB, RALGPS1, RAMP1, RAP1GAP, RAP2A, RAPGEF2, RAPGEF4, RAPGEF5, RAPSN, RARB, RASAL2, RASD2, RASGEF1A, RASGEF1B, RASGRP3, RASL11B, RASSF10, RASSF4, RASSF5, RASSF9, RBBP8, RBFOX1, RBM20, RBM26, RBM43, RBMS1, RBMS3, RBPJ, RCAN1, RCAN2, RCN1, RCSD1, REEP1, REEP3, RELCH, RERE, RERG, RETNLB, RFC3, RFTN2, RFX2, RFX3, RGMA, RGS1, RGS2, RGS5, RGS9, RHBDL2, RHEX, RHOBTB1, RIMS2, RIN2, RIN3, RIPK4, RMDN2, RNF122, RNF145, RNF150, RNF180, RNF182, RNF186, RNF212, RNF216, RNF8, ROBO1, ROPN1, ROR1, RORA, ROS1, RPA3, RPA4, RPEL1, RPH3A, RPH3AL, RPL19, RPL22L1, RPL26L1, RPL3, RPL37A, RPS6KA2, RPS6KC1, RSPO1, RSU1, RTP4, RUBCNL, RUFY3, RUNX1, RUNX1T1, RUNX2, RUSC2, RWDD4, RYBP, RYR2, RYR3, S1PR1, SACK1D, SAE1, SALL3, SAMD12, SAMD4A, SAMD9, SAP30BP, SASH1, SATB2, SAV1, SBSPON, SC5D, SCAF8, SCARB1, SCEL, SCG3, SCGB1A1, SCGB2A2, SCGN, SCMH1, SCN10A, SCN2B, SCN8A, SCNN1B, SDC1, SDK2, SELENOP, SEMA3A, SEMA3C, SEMA3D, SEMA3E, SEMA3F, SEMA5A, SEMA6A, SEPTIN7, SERBP1, SERINC5, SERPINA10, SERPINB1, SERPINB12, SERTAD4, SERTM1, SEZ6L, SF3B3, SFRP1, SFT2D2, SGCE, SGMS1, SGSM1, SGSM2, SH2D4A, SH3BP4, SH3BP5, SH3PXD2A, SH3PXD2B, SH3RF1, SH3TC2, SHANK2, SHANK3, SHB, SHF, SHROOM3, SHROOM4, SIAH3, SIK3, SIL1, SIM2, SIPA1L1, SIRPA, SIRPB2, SLC12A2, SLC12A7, SLC12A8, SLC13A4, SLC16A5, SLC16A7, SLC17A4, SLC17A8, SLC1A1, SLC1A3, SLC22A23, SLC23A2, SLC25A13, SLC25A18, SLC25A26, SLC25A33, SLC25A5, SLC26A2, SLC26A8, SLC27A1, SLC2A12, SLC2A2, SLC2A9, SLC34A2, SLC35B1, SLC35G2, SLC37A2, SLC39A11, SLC39A12, SLC39A8, SLC3A1, SLC40A1, SLC43A2, SLC44A3, SLC45A4, SLC47A2, SLC4A11, SLC4A3, SLC4A4, SLC4A8, SLC5A12, SLC5A9, SLC66A2, SLC6A17, SLC6A2, SLC6A5, SLC7A9, SLC9A1, SLC9A7, SLC9C1, SLCO2A1, SLCO2B1, SLCO3A1, SLCO4A1, SLFN11, SLIT2, SLITRK1, SLITRK2, SLITRK5, SLMAP, SLX9, SMAD3, SMARCA2, SMARCA4, SMC5, SMC6, SMCO4, SMG6, SMIM28, SMOC1, SMOX, SMTNL2, SMURF2, SMYD2, SNAI2, SNAP91, SNORC, SNTB1, SNTG1, SNTG2, SNX16, SNX18, SNX29, SNX5, SNX9, SORBS1, SORBS2, SOWAHC, SOX3, SOX5, SP2, SPANXN1, SPARC, SPARCL1, SPAST, SPATA13, SPATA18, SPATA31D1, SPATS1, SPATS2, SPEG, SPHKAP, SPI1, SPIDR, SPIRE1, SPNS3, SPOCK1, SPOCK2, SPP2, SPPL3, SPRED2, SPRING1, SPRY1, SPRY4, SPSB1, SPTBN1, SPTLC3, SPTSSB, SREBF2, SRGAP1, SRP9, SRRM1, SRSF10, SRSF3, SSBP2, SSBP3, SSPN, SSR3, SSUH2, ST14, ST3GAL4, ST3GAL6, ST6GAL1, ST6GALNAC2, ST6GALNAC3, ST6GALNAC5, STAC2, STAMBP, STARD13, STAT3, STAU2, STC1, STEAP1B, STIM1, STK10, STK17A, STK3, STK33, STMN2, STOM, STOML1, STOX2, STPG1, STRN, STX12, STX16, STX8, STXBP6, SULF1, SULF2, SUPT3H, SUSD4, SUZ12, SV2B, SV2C, SVIL, SWAP70, SYCE1L, SYF2, SYN2, SYN3, SYNE3, SYS1, SYT1, SYT6, SYTL2, TAAR6, TACC1, TACC2, TACR1, TACSTD2, TAF1B, TAFA2, TAFA5, TAGAP, TAL1, TANC1, TANGO6, TANK, TARBP1, TAS2R5, TBC1D1, TBC1D4, TBC1D8, TBCD, TBKBP1, TBPL2, TCF20, TCF4, TCF7L2, TCOF1, TDRP, TEAD1, TECPR2, TEKT3, TENM2, TENM3, TENT5A, TET2, TEX26, TEX29, TEX44, TEX9, TFAP2B, TFAP2C, TFCP2L1, TFEB, TFF3, TGFA, TGFB2, TGFBR2, TGFBR3, THADA, THBS2, THEM4, THEM5, THRB, TIAM1, TIAM2, TIGD2, TJP2, TLE1, TLE3, TLE4, TLE5, TLL1, TLN2, TLR5, TLX2, TM4SF20, TMC1, TMCC1, TMEFF2, TMEM131L, TMEM135, TMEM14C, TMEM150C, TMEM154, TMEM158, TMEM17, TMEM170B, TMEM177, TMEM178B, TMEM181, TMEM200A, TMEM201, TMEM209, TMEM232, TMEM235, TMEM248, TMEM273, TMEM47, TMEM52B, TMEM64, TMEM72, TMEM94, TMPRSS2, TMTC3, TNFAIP2, TNFAIP6, TNFRSF10A, TNFRSF19, TNFRSF8, TNFSF13B, TNFSF15, TNFSF18, TNFSF4, TNRC6C, TNS1, TNS3, TOR4A, TP53I13, TPM1, TPRA1, TPTE, TRABD2B, TRAFD1, TRAK1, TRAPPC11, TRAPPC9, TRIB1, TRIM10, TRIM2, TRIM29, TRIM36, TRIM42, TRIO, TRIQK, TRMT11, TRNP1, TRPC7, TRPM3, TRPM8, TRPS1, TRPV6, TSEN15, TSGA10, TSHZ1, TSHZ2, TSKU, TSLP, TSPAN11, TSPAN14, TSPAN18, TSPAN3, TSPAN5, TTC23, TTC39B, TTC7A, TTC8, TTI1, TTLL9, TTYH1, TUBB6, TULP4, TUNAR, TUSC3, TXNIP, TXNL1, UACA, UBA2, UBAC2, UBASH3B, UBE2E2, UBE2L3, UBE2O, UBE2QL1, UBE2R2, UBE2U, UBE3D, UBR4, UBXN4, UCK2, UCN3, UGP2, UGT8, ULBP3, ULK2, ULK4, UMODL1, UNC13D, UNC5C, UNC80, UPP2, UQCRHL, USB1, USP13, USP15, USP31, USP4, USP51, USP6NL, UST, UTP20, UTRN, VANGL1, VAPA, VASP, VAT1L, VAV3, VCAM1, VCX3A, VDAC1, VEGFA, VEPH1, VGLL2, VGLL4, VIPR2, VIT, VPS35L, VPS37B, VPS4B, VPS53, VPS8, VSNL1, VWA5A, VWA8, VWCE, VXN, WDFY2, WDPCP, WDR1, WDR20, WDR26, WEE1, WFDC3, WIPF1, WIPF3, WNT2B, WNT5B, WSCD1, WWC1, WWC2, WWOX, WWP2, WWTR1, XCL1, XDH, XKR4, XKR5, XPO5, XYLT1, YTHDC2, YWHAQ, YWHAZ, ZBBX, ZBP1, ZBTB16, ZBTB20, ZBTB48, ZBTB7C, ZC3H11B, ZCCHC24, ZDHHC21, ZEB1, ZFAND1, ZFAT, ZFHX3, ZFP3, ZFPM1, ZFPM2, ZFR, ZFYVE1, ZHX3, ZIC3, ZMAT4, ZMIZ1, ZMYND8, ZNF133, ZNF277, ZNF292, ZNF365, ZNF366, ZNF385D, ZNF423, ZNF438, ZNF462, ZNF507, ZNF516, ZNF521, ZNF608, ZNF618, ZNF621, ZNF648, ZNF664, ZNF704, ZNF706, ZNF713, ZNF722, ZNF81, ZNF827, ZNRF3, ZPLD1, ZZEF1
Column: 41416_2023_2178_MOESM2_ESM.xlsx-STable15-Supplementary_Table_15_Gene_list_nearby_CA-B_CREs_related_to_Figure_6g
Caption: BC samples, including 35 ER + /HER2 − and 7 triple-negative breast tumours (Table **1**)  Supplementary Tables

Paper: PMC10050410 (part 1 of 2)
